Paper: PMC12721125 (part 57 of 164)
Source: Rummagene, which extracts columns of genes from supplementary tables. Genes are given as human symbols even where the study used another organism, and not in the table's order.

Column: peerj-13-20467-s006.xlsx-c5_go_v2023_2_Hs_symbols-Unnamed_142
Genes (1147): ROBO1, STIL, EDN1, DNAH5, UBQLN1, CCAR2, SOX4, ST3GAL3, VEGFC, CD38, ATP1B1, DISP1, GLA, CLIC5, GJA1, TIPE1, PLEK, PIP4K2C, CDKN2D, CD34, ARHGEF33, SUFU, PHF6, SIRT6, STC2, CEBPA, FBXO7, RALA, HEXIM2, PLA2G2E, SC5D, GFI1B, MPHOSPH8, TSSK1B, SEMA5B, BRK1, GPR55, CASS4, PLTP, CRBN, PPP3CB, KRT14, EXOSC6, FOXH1, MAML1, DVL1, NBDY, PDGFB, VCP, ENDOG, HAND1, MGAT3, SSX2IP, C4BPB, CDK1, DOK2, HOMER2, MAF, SHMT2, ASH1L, GATA3, HOXA7, NKX2-5, SLC24A4, FCGR1A, SF3B1, GSK3A, DDA1, MYO3B, OR1G1, DLL4, NPPB, SDHD, CCL21, MYOM2, KCNJ10, C12orf43, UCMA, PDGFRB, AVPR2, NDUFAF2, LAMP1, CDK5RAP3, MYH6, BLOC1S6, FLNA, PTGIS, IL6, PCDHB2, PRKAB2, SLC5A11, CCDC42, SERGEF, CHRNA5, NDFIP1, RANBP9, TRIAP1, PRCP, UCN, SLC34A1, PPARD, COMMD1, ICAM1, GHSR, SHTN1, CHMP1B, MELTF, OSBP, SIX2, RIPK2, OSR1, RBP4, UBA6, NGF, PAXIP1, ANG, TMEM150C, DENND10, SGO1, TFAP2B, CDKN1A, TSC1, BEND3, KCNE1, HADH, LZTS3, GCC1, CDK14, BCAR3, TRAPPC4, NRCAM, SRD5A3, ISOC2, VDAC2, MCM2, UNC13B, MYO1D, SLC9A1, CD69, RAD1, PAX6, DRD3, NEUROG1, EIF4E, CAV1, PTCH1, XCL2, CIC, CREB1, VSNL1, DST, CDC50A, PIN4, CDH16, C5AR2, DDIAS, MAD2L2, MTR, FGF19, BCCIP, M6PR, PIP4K2B, PROK1, BTC, KLRC2, FLCN, B4GALT1, MITF, RPS8, RALGPS1, TYSND1, NAGLU, CTDSP1, PPIF, GPR149, CPTP, CCDC88A, IL9R, SOX15, FRAT1, SLC7A1, PEX2, NOS3, RIMBP3, CDK4, PRKCD, LGR5, SMAD6, MAP2K7, OSR2, HSPA1A, VCL, CFAP46, SLC26A8, PHLDB2, MMP3, ESRRG, SPIRE2, FECH, IFT25, DRC5, CCNK, CRTAM, UGT3A1, ARMS2, DDIT4, CLASP2, EPHA5, CD1D, CD59, BCL2, ERAL1, LAPTM5, BLOC1S3, LRWD1, KIF4B, SEC16B, EPM2A, PLXNB1, NFIB, FBXO48, GDNF, DYRK3, RUVBL2, INSR, ITPKA, UBASH3B, C2CD2L, CACNA1D, DLC1, CTCFL, JAK1, PIK3C2B, SACK1D, MAGEA2, MORC3, CEBPB, NDUFA8, GGT5, GTPBP2, MT2A, SLC39A9, IFNA17, WNT1, H3C1, MGARP, YWHAZ, SLC15A4, PARK7, TIRAP, IRGM, CKM, DDR2, TIAM2, ENTPD8, BCL2L12, DCAF15, RAB11B, CELA2A, SNX25, FFAR2, ATP5PO, RPL7A, CFTR, TJP1, MUC1, DRD1, RBX1, CWC22, GRHL3, INS, LETM1, CLC, KCNB1, POR, NR1D1, KANK4, FANCL, TRPM4, DHODH, AOAH, NDUFS4, SIGIRR, ELOB, VPS11, CYP1B1, HEATR3, MT-ATP6, EML2, B3GALT6, IPO4, TIMP3, CFAP65, WNT5A, CARNMT1, KCNC1, BMAL1, FMN1, RASGEF1A, MMP9, EGR4, CUL7, DRC4, RNF5, TMOD2, SYNJ2BP, CTCF, SHANK2, DNM1L, FANCB, RET, ENO1, BMPR2, IFI27, DAB2, P2RY4, MICALL1, DCTN1, CBR1, FOXO1, CENPX, LHFPL5, SLC27A1, HDAC6, ZC3H12A, DPF1, DLG4, LEP, ITCH, WNT3A, PTPRF, LYN, MMP8, ARL8A, EPCAM, SMCR8, TYMP, LFNG, PPIA, TRIM15, FAAP20, CERKL, SURF4, ISL1, KCNK6, CCND3, LPIN2, CD74, LILRA1, KLF4, PAFAH1B1, CPEB4, FADD, SNX24, MOCS1, OR10G3, RC3H2, NOG, SLC13A5, ZEB1, HDAC3, FGF8, CACNG3, HEXIM1, HOXD9, FER, PPRC1, EDN2, CTSB, GRAMD4, PDE8B, DVL2, EIF5A2, TWSG1, PPP6R2, UNG, DUSP6, BTK, RXFP1, P2RX7, WDR48, HSPG2, EGLN1, SLC22A9, CDIPT, SLC6A4, TWF2, NDUFS6, MACROH2A1, GPHB5, SPG11, FSCN2, GCNT2, PCMT1, SRP68, CARTPT, SPAG16, TRIB3, DCP1B, SEPTIN6, SOX18, FCHSD2, CAVIN2, LRRK2, SLC26A7, PFN2, RAD51, DEFA6, GGA3, DHX34, GAPT, STRAP, GPM6A, ATP9A, NR2E1, SLC6A19, NF1, PPP2R1A, TEX101, INTS9, IVL, CYFIP1, RIMS1, PI16, ENO2, CD53, PIK3CG, GHRHR, ENPP1, PHOX2B, PRKAA2, NGFR, GPS2, HACE1, SETBP1, RAP1A, PCDHGB2, F13B, CLN3, WLS, STX3, PTH, PRDM1, CYP27C1, HTR3B, ATXN7L3, SUV39H2, PDXK, NAT14, CUL9, ESRRA, RIPK1, H4C16, GFRA4, DUSP22, RPA2, RNF183, SMARCD3, CCL16, TBPL1, CCNG1, GALNT5, CHRNA4, HAUS6, MYF5, VDAC3, CALR, FRS2, RECK, SLC32A1, RAB7A, PHOSPHO1, STMN2, OR2J3, SYBU, PFKFB1, OVOL1, BAG2, ITPKB, SLC25A1, LAG3, CHD7, GEN1, ZER1, ENG, FFAR1, BET1L, DDX39B, TMEM165, LIPC, ALDH18A1, FMN2, HYAL1, PHLPP1, NUS1, UBB, CLNK, CXCL10, CCS, SNAI1, WNT7A, SPRED1, LIN28B, SLC2A9, NCAPD2, NOS1AP, CIAO3, CAMSAP3, SSTR1, CRB3, PTN, CECR2, WNT10B, IL4, TIMM23, UFD1, CD320, NODAL, CACNB4, CYP4A11, CSGALNACT1, GPR62, PDE1B, DLL1, SNCA, IFNE, VEGFA, KANK1, CDKN2C, CDC42, DLGAP1, ARL8B, BOC, FCER1G, KIF18A, PRKCE, NOD2, CCT2, SBSPON, FCF1, SEPTIN2, HEXB, GSS, SAP30, SPINK1, RAB22A, EPHB2, BMP5, MAGEL2, CORO1A, CUTC, GRIN2A, ULK2, CDC42EP4, CACNA2D1, SETD4, DPYD, BMP2, HRH1, SLC6A11, DYNC1LI2, NEUROD1, PRKCB, CEP250, SYT1, POLQ, ITGAV, NOL6, MYO1F, IKBKG, CDA, TLR9, ATP5MJ, NPR2, DSCAM, KIF27, TUSC2, PFN3, MFRP, NKX2-3, CDH20, IL20, HPN, COL4A5, UBR4, OGT, RGS2, SLC6A2, MEAK7, KDM4D, F2RL1, LRG1, POU4F3, ID4, RYR2, MTG1, INHBA, RIPPLY2, UCN3, TGFB1, GNA11, SERPINA6, SPICE1, MC1R, HEXA, CSNK1E, HLA-B, IER3, CACNA1G, SNX16, IDE, CDC14C, FSTL4, SLC5A1, LYRM7, KRTAP24-1, SLBP, SKA3, EIF2A, KLC1, SHOX2, KCNIP3, RACK1, SRF, ATP6V0D1, ALDH8A1, JADE1, COL15A1, PEAK1, TNFRSF21, PTK2B, DCXR, COPS3, ITGAL, EMILIN2, PEMT, CLASP1, GOSR2, CX3CL1, GPR174, PRKG1, COXFA4, CD1B, SLC52A3, KCNMB1, CACTIN, RANBP2, HSF1, HSPH1, MAP2K4, PHLDB1, GTF2E2, MDK, TMEM179B, BOP1, PRTN3, RPL13A, GABRR1, PLD3, TERF1, SASH3, CPEB3, NCF4, MYDGF, TAB2, UQCRFS1, EPHA1, TSPYL5, PKD2L1, LCK, MRTFB, YES1, TBC1D24, MAP3K12, PLEKHG4, PKP2, EPAS1, MDN1, CCDC186, NIBAN2, PDZK1, DRD5, GJB5, IL23A, DUSP10, FUT3, CXXC4, EDN3, MYO1C, RP1, UCHL5, CCNA2, STAT5B, OPN4, TBC1D32, HES1, NFE2, SPOP, KLHL40, DEFB114, NDUFB3, IL10, EXOSC10, CAPRIN2, TRPA1, INPP5K, SH3RF1, DDX1, TUBGCP2, PRKAA1, DCLRE1B, RASSF9, PAF1, MAP3K7, WDFY1, EPHA4, HIPK2, RHOXF1, LACC1, MTOR, BPTF, SLF1, IST1, CD14, DIS3L2, PHLDA1, RFWD3, PIM2, BCL6, TFEB, POLDIP2, RPS18, CEACAM1, GALR1, FAR2, CRYBB2, HNRNPA3, ITIH6, DAAM2, SLC44A2, P4HA2, CHMP3, UBE2B, HLA-DRA, SYNE1, PGLYRP2, CHGA, TNFRSF11B, RECQL5, CCL11, PTPN1, HFE, GABRG2, ITGA8, KLRK1, HAVCR2, WAPL, ZDHHC3, CTNNAL1, RALB, RHOC, TSC2, PLOD3, CCR7, EZH2, KCNC2, BACE1, METTL16, CNTN2, COQ8A, FIRRM, LSM1, SLC9A2, SOCS1, CCT8, MARK4, NDEL1, CCDC102B, SIRT3, GLI2, MYOC, TNFSF18, DIAPH1, OCIAD2, CASP1, CDK6, ELAVL1, GDI1, PMP2, RAB6A, SOX9, NAPEPLD, CCDC62, TRPV2, PRDM6, PLCE1, FAM169A, SERPINC1, UQCRC1, PIK3C2A, OR1L8, SLC6A20, CELF1, ENAH, PLA2G15, SCAMP3, SPAG5, ASL, INPP5B, EFNA2, ATP6V1G2, NCOA6, DEFB104A, MILR1, CCL5, SCN10A, ERAP1, DYRK1B, ZDHHC8, FGL1, BCL2L10, CEP162, SLC9A6, CYFIP2, RIPOR2, KITLG, CFDP1, MYC, PIGY, IL1RN, RPL23, PSME2, USP46, GABRD, DMC1, TIE1, CYB5B, RCAN3, CATSPER1, WNK1, TRIM25, IMPG2, HEYL, CCL22, MBP, PLA2G5, CD4, MAG, SLC38A2, FANCG, GLOD4, THUMPD1, KIF2A, MDM2, TCAP, VRK3, SNAP25, TH, RAET1G, CPLX2, URB1, DDIT3, CHRAC1, C1RL, CAV3, NACA, MCM3AP, NEK6, ULK3, CHEK2, ZCCHC4, OR2AT4, PML, VPS50, CD58, PROX1, PPARA, SPPL2C, ST8SIA3, MYBPH, E2F7, INSM1, NME7, CXCL17, CXCL9, KANK2, MYH9, FOSL1, FSCN1, DAB2IP, EPHB1, CRACR2A, RAC1, MARCHF4, TNMD, SCN1B, TMEM161B, BRD8, LAPTM4B, CXCL6, TJP2, TAB1, PHPT1, ZDHHC5, TNFSF4, SCG2, IHH, LYPLA2, RHOA, SLC9B1, RSPO3, BAG6, TGFBI, PRSS36, NHERF1, BRF1, UBXN2B, CAND1, CEBPD, PRDM14, FBN2, GRP, INHA, MYH7, B2M, KLK5, PRDX2, OC90, CDX2, CCL2, TRIM14, KRT36, ZWILCH, PPP3CA, CISH, TGFB2, TRIM75, GRIP2, ATP2B4, ATP2B3, RFC3, TNF, CASQ1, PRAP1, GRIK2, MYO5A, TCF21, NME8, CLU, NDUFC1, CNGA3, DAZ3, ESS2, OSBPL2, ROCK1, SLC25A4, CYP3A7, SPAG17, CDC14B, PDK4, DHX36, PTGDR2, FOSL2, WNT5B, PXDNL, FES, STYX, PIKFYVE, RAMP3, TNR, IVNS1ABP, RAN, AK2, IFT74, NEK7, SDCCAG8, MAX, CORO2B, DBNL, CHRFAM7A, KHDC4, CSNK2A2, PPARG, CELSR3, LCP2, CCDC146, SREBF1, EPB41L5, CHMP4A, TOMM20, TLR2, SF1, BNIP1, FURIN, ZNF16, HSP90AB1, MFSD2A, TERB2, TP53, RANGAP1, MPND, HDAC2, WHRN, MAPK13, SNX6, FBXL20, SHISA7, NIPSNAP2, GCHFR, ASPA, ATAD3A, CD84, PPME1, DDX11, GPR35, EXOSC4, BCL10, CRTAP, DMRT1, C6, HTR7, FOXP1, MYRIP, PLEK2, SRPK1, ITPR3, BBOF1, MSN, PARP3, MED7, IL12B, CIB1, COA4, RB1CC1, MDH2, ALDH2, KCNMA1, CHMP2A, CYBB, SREBF2, RYBP, PLCG2, TWIST1, DLG1, PHB1, PDE1A, CCDC38, MICOS10-NBL1, KAT2B, SSB, PRKAR1B, SEMA3G, COPS5, HOOK1, USP17L8, CPNE3, GATA2, ATP8A2, KRI1, TTN, MRPS12, VRK1, CLIC1, LMX1A, HLA-DQB2, ITGB7, PTPN2, SLC27A3, FBXL14, ITGA3, GPI, BMP7, SLC30A1, F5, CCNY, HESX1, TOPBP1, MAP1B, SCN3A, MAPK14, PDCD2, SRC, HLA-DRB3, ERLIN1, TRIM10, NID1, BDNF, FKBP1A, ATL3, EIF5A, TMEM33, HSPA1B, HLA-DRB1, FZD7, FPGT, TP53BP1, EPS8, LILRB4, FGA, BRD7, SOAT1, STXBP3, GBA2, IL23R, HNF1A, SALL1, STAC3, COQ8B, CCDC88C, DEPDC5, LRFN5, SIRT1, RAB8A, LRRC38, PAN3, VAMP8, F7, BAX, TMOD3, RASD2, SNRNP200, PJA2, GPR157, PRKAB1, CYP2J2, GPER1, MGLL, VTCN1, PTPRQ, MTMR4, CCNC, CEMIP2, FLNC, CLEC4G, EPOR, LYST, COL3A1, TRIM5, TCN1, IL13, PQBP1, TRIM28, HLA-DQA1, PTPN11, EYA1, GHRL, GP9

Column: peerj-13-20467-s006.xlsx-c5_go_v2023_2_Hs_symbols-Unnamed_143
Genes (1135): LGR6, RFFL, GTPBP3, CNGA4, SPTAN1, CARD10, HTR2B, ALK, GJC2, PML, GCC2, NOTCH1, NPPC, CECR2, SKI, ARHGEF37, CCR6, FUCA1, FGL2, PRKG1, TIMELESS, PARN, STYXL1, HLA-DRB1, SELENON, ITGB8, FIGNL1, CD36, IL18RAP, NDUFC2, TBX1, NR1H4, STXBP4, KCNK7, CXCL12, SEC22B, NADK, BAIAP2, ALG1, RHNO1, NEDD9, DLL3, CD4, RAB12, HEXB, WNT5A, SLC6A12, DDX3X, TGFB2, TLR3, CCSAP, FFAR3, BORA, PLEKHG4B, TNIP1, LIPK, CHMP4A, TNF, GRM1, SLC6A3, NOL7, RAD51AP1, CPEB1, PTPRG, MSC, NACA2, CDH22, FBH1, RSPO4, CEMIP, CMTM5, MPL, RAB7B, CCT3, SLC9A3, NANOS2, NOLC1, PBX1, PREB, LRRC8A, TSSK2, BBS1, SERPINA7, ERCC1, EOMES, FOXI3, SEMA6A, TYROBP, EIF4G2, EIF5A2, PSPN, EFNA2, USO1, CCDC47, DNM2, ITCH, SLC2A13, TCN2, RFC4, SLC30A1, HDAC4, CEBPE, DNASE1L2, CCL23, NR1D2, CX3CL1, PPARA, PRKACA, EDA2R, CCDC42, DDN, WNT4, CENPA, NAT16, HLA-E, CT55, STIM1, MVD, ITGB3, CD1E, CD74, UBE4B, OCRL, BAK1, KLK7, ATP9B, DDX19A, ZBTB38, DTNBP1, MED8, NFKB1, BUB1, CYP2S1, PRDX4, KIF2B, GABRG3, SLC30A10, NMNAT1, NHERF1, HDAC6, BRAF, CA2, EPHA4, FBXW7, VCP, IL2, FLT4, SLC25A19, SLC6A2, TUBGCP3, TEDC1, WDR47, NOS1, SLC9B2, BNC1, CNEP1R1, MMP7, DVL3, PITX2, NF1, CYP1B1, PCDHGB3, FSTL1, MCM3, OR2K2, GNA15, COL18A1, BABAM2, PODXL, CLSPN, CAV1, FAAP24, DRD2, CHRNA4, PLG, ASMT, SLF2, CATSPER2, IL23R, RAD21, TNFSF4, FOXO4, ATP6V0A1, TRIM52, PDK3, ILK, TBC1D5, MREG, CLIC6, COL4A1, FXYD7, CYP2C18, PRDM7, NLRP3, EZR, CCN1, CD40, PRDX6, HIRA, RCHY1, TSG101, MIDN, CD6, SENP3, SOCS2, COL4A6, CACNA2D1, SRC, RNASE10, DKC1, CKS1B, EML3, PAWR, COPS4, OR1M1, CELF4, XRCC1, SCAMP4, RICTOR, SLC34A1, CDKN1B, SOAT2, ROCK1, UFD1, SNAI2, FLRT3, PRSS37, SF3B2, FSCN3, ITGA3, FBXO6, GPR150, LETM1, CHMP2B, SEPTIN8, CITED2, EPO, SEMA3A, COXFA4L3, GGNBP2, CACNG4, CASP3, PPARGC1A, RBKS, BCL2L13, NUDCD3, UBE2D3, PTPRN, HYAL2, RIDA, CRPPA, CPLX1, MT1G, KAT2A, CDC14C, BMX, RAP1B, MAPK3, LAPTM5, CASP10, LRRC52, E2F8, MYBBP1A, MRE11, CHMP4B, GFI1B, DNAJA3, EIF5AL1, STK24, CCNO, MAMSTR, KCTD13, UGT3A2, BST1, HSP90AA1, BRF2, PEX16, HSD17B1, SPARC, WNK1, SIGLEC16, RPL26, MYL2, EPHA8, HNRNPC, CCDC15, TSC2, CD200, PRKAG1, GGT6, NCAPD3, RAB3D, NPHP3, SRCAP, STMN1, EYA1, TPCN2, ERI1, LRRC4, LRP6, LGMN, PSTPIP1, EDNRB, DPF2, CARD8, SCD, PPM1E, WDR45, UPB1, CXCR1, TBL2, SMAD7, CCZ1, TMEM108, TRIP13, FGFR2, PSEN1, GJA10, TARBP1, MPIG6B, GPX1, ARL8B, CAVIN1, PLD4, CD1C, IRX5, TAFA5, MT-ATP8, PAX2, KLHL41, HLA-C, SERPINF1, TERF2, UNC93B1, SLC1A5, MRPS14, EPHA1, FBXW11, CERS1, GFRAL, CRYBB3, TMEM100, SCN4A, CEP295, NFE2L2, USP20, FKBP1B, NPPA, ALDH1A1, DGKD, INS, PTPRT, SLC25A17, CYP4F2, BANP, PEMT, SSTR2, DCAF16, SPDL1, INHBB, CDX4, SLF1, AK3, ERLIN2, MYOM3, SLC26A8, CLIP3, SYS1, EZH2, MAPK1, ASRGL1, EYA2, DBH, NPLOC4, NFKBIA, MAP2K7, OPN5, EPHA10, CEP164, CD5L, ESRRB, CACNG2, VEZT, FDXACB1, ZBTB16, WNT8B, HLA-DRA, PRMT5, CIITA, SUPT6H, RPL7L1, WT1, IFT27, NGFR, ROBO2, L1CAM, SOX8, RPL11, CCL20, EDN3, PIK3R1, SCYL1, CHUK, TMED2, DEPTOR, CIB1, SLITRK6, CADM1, ATP2B4, INPP5D, KIT, ATP1B2, EP300, PRAP1, KMO, SOD1, ATP6V0D2, NFIC, PTGDS, TMEM95, KMT2E, DIAPH2, CRACR2B, KIDINS220, KCNIP4, CDK2, GTF2F1, MRM1, CPS1, PRKN, CANT1, BMP4, POMC, PRICKLE1, PTK2B, KDM4A, TP53, MTRR, PPIA, VPS35, SLC5A6, SLC6A20, DNAJA1, GHSR, CYLD, EIF4A3, CACNA1H, CPLX3, NET1, SCN1A, CTCFL, PPARD, CX3CR1, PHB2, DHPS, IFI27, MAP2K1, RAB11A, ZYX, APIP, AXIN2, KLF2, SLC28A1, TBPL2, P2RY11, STK11, SHB, SRP72, ZFAND2A, CPEB4, DES, SEMA4A, GIP, SNX6, BTC, NANOS3, REN, DHX35, SLC4A8, NAPA, TMEFF2, PLAC8, BTN2A2, DNAJC19, ZFP36, CLPB, EMILIN1, GRIA1, TRIM54, DEFB104A, AVP, F7, ITPRIP, MCL1, SPACA9, CCDC63, ANGPTL3, FRZB, XRCC3, HGF, CXXC1, CCDC57, PGLYRP3, CBY1, HCAR2, SHANK3, DAZ4, ITGA5, HEXIM2, HOMER3, DDR2, ZAP70, TRIM15, MYO5A, MAVS, HADHA, SMAD1, CDH1, TAB2, COTL1, STAT5B, NOG, P2RX4, COPS6, PFN4, JAK3, CDCA3, PCDHB3, CSF1R, PLA2G6, KCNQ1, FNDC3A, CCDC22, SLC17A9, ITGA4, UCMA, FRY, DUSP10, SPRED2, BPIFA1, GLI1, TPR, IGF1R, NDUFA5, TMTC4, GC, PEX5, CAV2, HRG, RAP1A, KRT6A, DAP, EREG, PAK5, IRGM, UPF1, FAM107A, RPA4, MARCHF5, BCR, TRIM11, PSME3, IFNA2, SLC75A1, DEFB130A, PKN1, VMA22, DYNC2H1, DLG2, CDC50A, CFAP47, MFSD2A, LYST, FGB, HLA-DRB4, BMP7, OSBPL1A, PIP4K2C, CREB1, PTPN6, ENPP1, FAM91A1, RASA2, BCHE, ROCK2, ST8SIA4, CTR9, SALL4, CELA2A, LAT2, SNX27, GRM6, RAN, RASSF2, URAD, ERCC2, HADH, SPAST, DDIT3, VWF, BECN1, PKD1, TRIM40, PIBF1, FSCN2, DAAM2, GPLD1, FOXA2, MXRA8, RAB17, WDTC1, PGF, IL21, CXCL6, RAD1, MUL1, CD86, TRPV3, NR0B1, HSPA1B, CSF2RB, KCNMB2, CLCF1, CCDC88B, SLC4A2, IFIT1, P2RY6, NHERF2, TUBA1A, SLC25A33, KRR1, LPAR1, SPSB4, ITGA2, F2R, CEBPB, ATP8B1, FFAR2, RAB8B, CHRNA6, PIWIL2, MAD1L1, OR1I1, PLA2G5, GATA1, LTF, B3GAT1, PIM3, VAT1, RFX3, DTL, EPHB2, ATAD5, CEP290, SFMBT1, SARNP, JAG1, FNIP1, GPR18, HTR2A, CD33, RENBP, ITGAM, VCL, OSBP, MEF2A, CDKN2D, CR1, PRF1, SOX6, SLC25A44, CDK15, PTH1R, CDKN1A, HCN4, SLC7A10, CD55, KHDRBS1, SUMO1, DSP, PSAP, FH, CELSR2, TRPM2, GABRE, UBR3, RXFP2, CSK, RPS19, NCOA7, SCN11A, MCAT, EIF4E1B, SERPINE1, GABRR2, SLC17A1, XCL1, PDE8B, NCKAP1L, CDC42EP5, GPR68, GRIN2B, UBQLN1, BMP6, NLGN3, PAGR1, NDUFA9, RFPL1, SREBF1, HRAS, MSX1, ERAP2, MRGPRX2, PDE2A, TREM2, TMOD4, UGT8, ATP5F1A, NDUFS7, PHLDB2, TRAF2, IPO5, BCKDHA, SFRP1, OSTC, NAV3, SYK, CHERP, OR2B11, SPAG17, CENPF, MAPK7, MET, YWHAE, CCL22, SREBF2, REEP6, PIK3C2G, GHRL, DLGAP2, THRB, NEK7, MAP1B, MNX1, PLCG1, H3C10, ENO3, DNAH7, STAT6, UQCRC2, PRDX3, SMO, CBFA2T3, MGAT4A, CAPRIN1, PPP2CA, FER, LSM14A, BLOC1S4, NCF1, COQ8B, MEP1A, EHF, CD81, UGP2, MAPK14, PCMTD1, MLANA, SLC27A5, CLASP2, MKKS, PRDM14, MTMR6, PRKAA1, BIRC2, PRKCE, THUMPD2, ULK1, PPP1CC, XIRP1, CREBL2, LEPROT, HIP1R, SMC1A, HSP90B1, CD14, PRKAB2, UNC13C, SLC9A2, CUX1, PGAP1, FBXO38, PAK3, GSTZ1, MYO1E, UGT1A8, IL10, DAB2IP, NTMT1, PTPN11, ERC1, DHRS7B, CBFA2T2, BMP2, ATAD3B, LPIN3, CYP46A1, FAM209A, MACROH2A1, OTUD5, GPR15LG, SLC34A2, GOLGA2, SIGMAR1, DIS3, GMNN, IDE, CARNS1, PGAM1, MAPK15, MICOS10-NBL1, EXOSC10, LEP, SP1, NRP1, PPP1R1B, FUT4, FSHB, P4HA3, DAXX, CAV3, CEMP1, IFT81, IZUMO1, SLIT1, SPRY1, SLC52A3, SLC27A4, TNR, STUB1, HLA-DQA2, SETD1A, RGS14, PPP6R3, ZWINT, BRD8, PRM3, MC4R, COQ9, TIMM23B, HEG1, USP53, HLA-DOA, PKD2L2, BAHCC1, DZANK1, BAG5, HSPA8, NIPBL, CDC50B, MID1IP1, LILRA2, VEGFD, SOCS5, FGD2, MT3, CDC34, KANK3, ATP5MK, CHRNA1, GCKR, XIAP, IL24, SIAH2, ITGB1, SIRT6, CCR5, HPRT1, WNT11, RNF34, C1S, EXOSC7, DUSP3, NOL3, PLA2G2F, DICER1, C7, LARP1, GLYATL2, ECT2, LYN, CCNK, IL4I1, FASTKD3, ZIC1, HIF1A, RAPGEF3, TTL, GRN, DDRGK1, NUCLEOLIN, FGFR4, HTR3C, STIL, CDH17, CYP11A1, NSF, CHMP2A, SLC33A1, MAP1S, CCL2, CKMT1A, MYF6, SLIT2, DRD4, SRPK2, KLF15, VPS51, CWC25, RIPOR1, GPER1, SLC5A2, OTOL1, FUT9, PDXP, GPRASP3, DCP2, CRACD, EPS15, FLOT1, CSNK2A1, PDCD5, VPS13A, RDH10, LGALS9, CDK6, DCTN2, DYRK2, OR10G4, C8orf44-SGK3, RAPGEF2, PIGZ, VASN, METTL3, BMP10, PLPP1, HORMAD1, NOC2L, RPL5, AUP1, EDN2, TOMM20L, GRIK3, DCAF11, DRG1, IRS1, KANK2, CCR7, ENDOG, FADS1, FOXC1, TMOD3, EPS8L1, ONECUT1, MIF, DCLRE1C, ARR3, EXOSC9, DDX25, BMP15, RAET1L, ROS1, IL1A, GSK3B, CDK1, THBS1, PIK3CA, GFUS, RIPK2, MAP2K6, MYD88, TEKT1, PKP3, ATP13A2, SYT11, RASIP1, IL12A, TAB3, CCL17, COA6, SMPD3, ISCU, UBA2, CFL1, RASGEF1B, BMP8A, PHF8, LRRK2, RIMBP3B, CFAP69, ERBB2, MYO1G, CYBA, TCTN1, PRKDC, PRKCG, VANGL2, SEPTIN7, CDKN3, CCNB1, GLI3, HCK, KIFC1, SGTA, RANBP2, CTNS, CAMP, KRT4, POLR1B, SPINK13, PDE1C, DNA2, ELAVL4, RNF31, SPTA1, CNTN4, STX4, CTNNB1, KCNC2, CEL, MGARP, WBP2NL, DDX17, DEFB104B, CMKLR1, IAPP, JAK2, ETS1, MAP3K13, LIPG, COPS5, CALCA, NRDC, CYB5R1, GJA5, DPP10, ST3GAL5, TJP3, FERMT2, CETN1, UTS2, GRIN1, PNPLA2, RET, ECH1, STXBP1, ICOS, FZD8, TUNAR, CLSTN1, BCL2L1, LDLR, MAGEA2B, CGAS, BRCA1, IFNG, PIP4P1, ISM1, CXCL8, HAUS7, RAMAC, ARNT, OVOL2, PRCP, GATA3, INHBA, TNN, BCAP31, CD40LG, CAB39, RNF14, SNX19, SPRN, CTSC, BAZ1B, GPR161, RAB34, KRTAP25-1, HES5, KCNJ2, RITA1, MFSD12, EIF2AK1, NDUFB4, TEK, ATP6V1H, UCP3, HFE, H4C2, RSAD2, VNN1, PHLDA2, GPR65, RPS9, P2RX1, CDC16, MYH8, NECTIN1, USP18, KCNC3, GAS2, NEUROD1, GALNT6, MAP2, SIK1, TLR4, KCNE2, MED1, ZDHHC4, F2, MAGI2, MTG2, MYH7, NME9, CD163, HNF4A, LAG3, TNFSF13B, C3, STEAP1, PLEKHG5, FOSL2, CCNH, OTULINL, CTDSP2

Column: peerj-13-20467-s006.xlsx-c5_go_v2023_2_Hs_symbols-Unnamed_144
Genes (1125): TWIST1, PRRX1, FLOT2, GPM6B, KCNMB3, INPP5D, MSX1, ITGAM, ECSIT, CD96, CLTA, TEAD2, CTPS1, TGFB1, RHEX, CD3E, KRTAP26-1, PRSS55, PRDX3, PCDHB4, PKP4, SLC27A5, SMC3, SCN5A, CHEK1, MAD2L1, IFNG, CACUL1, LAMP5, PAK6, HEXA, MCM4, GPR37L1, VEGFC, NR2F2, MAPK1, NOS1, NFKBIZ, PLA2G4A, SLC6A18, SOD1, BMPER, BMP2, CCDC88A, CUL4A, CACNA1I, PRKRA, DPF3, FSCN3, PRXL2C, GCNT1, XRN1, KPNA1, PKDCC, CCDC61, CFAP73, BAHD1, ESCO2, ZIC3, DCAF17, HLA-DRB1, CCDC57, SLC6A13, IFNK, PDCD6, MAML1, FYN, TTLL1, DRAM2, KCNC4, PRKAA2, PPP1R9B, RNASEK, NOTCH2, KDM8, DNPH1, PML, GHSR, TEKT2, DCC, PAX2, CAPRIN2, ITGB1BP1, IRX1, AXL, LGALS3, SEC23A, DTNBP1, MAPK3, CATSPER3, PTPN2, RICTOR, GSDME, MTMR7, ATP6V1A, SLC25A38, COA7, PDX1, HPCA, ERBB2, NANP, SYBU, ELOB, LARP1B, CERS2, MPC2, DRD3, CPSF3, BAX, VPS4A, NDUFA13, RNF152, BMP4, BCKDHB, ATAD3C, RPSA, MAPK10, SLC6A4, CDT1, FOXB1, METAP2, FMN1, CCNP, TRPV4, FNIP2, EXOSC8, KCNK9, CCNT1, IL22, DSTN, CDKAL1, BACE1, MYO1H, VAMP2, PLK1, RAP1B, H4C1, TAB3, TEDC2, DCP2, MKS1, SLC5A3, DNAH8, PROCA1, CSF1R, UGT1A1, GPR171, CD200R1, JMJD6, DSN1, MRGBP, IDE, BMPR1B, DEFB104B, GRAMD4, EPHA2, SNX2, SEPTIN9, UBQLN2, NRDE2, PPTC7, JAG2, COL4A2, CC2D2A, FUCA2, KCNQ4, SPG11, HES1, PLEKHH2, EZR, ARRDC3, KDR, CARD14, FERMT2, SOCS3, NPNT, BLOC1S5, KANK4, EPS8L2, LGMN, POMC, CEBPG, PSTPIP2, ALDH1A3, C19orf12, CD2, NOTCH1, SRP9, SLC1A1, ROBO1, DIAPH3, GRIA1, IL27, ALG10, HLA-DQB1, NR1H3, GJB5, HIF1A, EPHB3, SMAD9, OSBPL2, PFKL, HSPA2, DCAF12, POLDIP2, MAP1LC3A, PRKAR1A, ZDHHC5, ELAVL4, SPAG5, SEC13, EYA2, BRD1, CORO1A, BCL2L11, BRD9, SLC25A5, IL12B, TPR, PLEKHG5, WNT5A, UQCRH, MTOR, TAF3, NAIP, STEAP3, VEGFA, JSRP1, LIG4, STUB1, PRMT1, EIF5AL1, VPS13B, CCNB2, MARCHF6, CDA, FUT1, GM2A, P2RY12, MAP2, BMP5, NKX6-1, EPHA4, FKBP1C, SYT1, GIPR, BEND6, SF3B3, CACNG5, SLIRP, KIF2C, NBN, MLST8, SQSTM1, EPS8, PALM, TMEM59, ELF1, COL1A1, FBXO4, PATZ1, CA7, NAT2, TMEM41B, SLC9B2, FXR1, CD38, GRIN2C, CYP2C8, PTEN, CNOT9, ROCK2, IFITM1, FUZ, KAT2A, YRDC, HSP90AB1, ESPL1, SIRPA, DNASE1, CD180, PHLDA3, TRIM63, NR2E1, KSR1, CXCR2, FARP2, EDAR, SOX4, MAPKBP1, LSM14B, PPID, NOD2, SLC17A5, NSFL1C, CD79A, IGF2R, ANGPTL8, CEP295, DYNC2LI1, USP7, PCP4, GRIP1, H3-3A, KCNAB2, KLHL42, CORIN, FAM209B, TACR1, VDAC1, TRPM4, HIF3A, CPNE3, KIF3A, GBA1, SLC27A2, KMT5B, CUX1, PHIP, CCT4, SETD1B, SLIT2, STMN2, C1QC, IGF1, ARHGEF38, CIB1, MINK1, SRI, GNAI2, GLI3, CCL23, PPP1R3E, RASGRP1, INPP5E, NR1H2, ITPR1, CXCL9, GIGYF2, WDPCP, TSSK3, PREX1, OSBPL10, EPB41L5, KIF2A, XBP1, HP1BP3, LAG3, FBN1, SLC7A11, CTSD, PSEN1, CLEC4A, CADM4, BPGM, NDUFAF2, LGALS9, FBXL22, CDH1, UBE2J2, ECE1, GTPBP4, PRKDC, ST8SIA5, GRP, SOX9, SHH, SPTBN1, FMO1, TSC1, CD58, DDX3X, SPRY1, DDX5, MT1G, RGS7BP, FBXO7, PRKAG2, CCDC87, SLC19A1, PGAP2, TRIM44, MAD2L2, CBS, PLCG1, MAPK8, AK4, ERGIC3, PGM1, PRC1, UCP1, REC8, DAPK3, SCYL2, RAMP2, RDH11, ITGB1, PTPRH, SLC6A5, AVL9, NCOA7, MAP2K4, NUCKS1, PLA2G7, USP19, LRSAM1, MINDY3, SPRY2, MGAT3, SLF2, TRAK1, VDAC2, FOLR1, CAP1, DAAM2, MRPS15, MIF, SOX10, EMILIN2, FGR, RPS2, GTF2F2, SH3RF1, BCL2, RPL8, THUMPD3, SPRED1, TNNC1, PRLR, STIM2, PRSS38, BTK, DHFR, MTA1, PRKD1, RPE, TLR6, CTNNA1, FLII, C2, ZNF207, MACROH2A1, PIK3C2A, LRP5, IL21, NHERF4, NCOA1, SNAI2, LAMTOR3, RTN4R, GNA12, ATP6V0A2, CD44, ATRX, RNF6, ONECUT2, PEX19, HSPG2, CYSLTR1, ZAP70, CHMP3, CD47, MDK, PTPRC, CELF1, PDE4A, MRGPRX2, MDGA1, BUB1B, ATP1B1, FAM111A, TPD52L1, PIGA, SRRM1, CLCN2, TMEM25, PCMTD2, TUBGCP4, ECHDC1, ITGA5, CAV3, C5AR1, HDAC2, PKDREJ, OVOL2, HNF4G, NOS1AP, HCN1, HYAL2, DBNDD1, CAVIN3, KRT5, OR2L13, IL10, SLC25A20, SMC1A, NMB, CISH, STK26, CALR, GPRASP2, CRH, DEFB109B, CEBPA, MFSD2A, RAB5A, PPM1F, LRRC8C, MAP3K4, HADHB, SYT17, CCKBR, CACNG3, RNF34, HLA-DRB3, GFI1, SPAG6, SPON1, OR10G6, EIF4E2, TMEM67, DLG1, F2RL1, PLXNA3, SERPINE2, GGT7, CENPS, GRM3, WDR73, VSNL1, NF2, FPR2, HMCN1, SIRT1, KLF15, CTDSPL, SYT4, DST, ATF6, PDCD1LG2, DIP2A, MYL2, KITLG, ZFP36L1, THBS4, CARF, DLGAP5, CRB2, CCL18, CLIC4, FGG, NMNAT1, TRIM21, FBXL4, REST, STBD1, ST6GALNAC3, EPHB1, ENPP3, ETS2, CDH11, HTR3D, MAP2K2, PTK7, PRMT5, PKN1, RASA3, USP15, SOCS6, MYL3, DLG3, RDX, CHRNA2, LYL1, MAD1L1, PLA2G3, ISL1, ELN, PYCARD, NEU4, PTHLH, DPP6, TSPAN32, RAB9A, RAP1A, TOR1A, SNAI1, EGR1, NRP1, CCSAP, CNGB1, PIK3R2, HFE, WASF3, FCGR2B, UGT8, LIMD1, BAK1, PROK2, KCNK4, CYB5R2, CENPV, NDUFS1, TPPP3, DYNC1H1, PTAFR, SPINK14, TMSB10, CFTR, TRIM58, CARS1, WFIKKN1, SOD2, PPP3CB, CLDN1, CD36, SORL1, VAV3, CPS1, CLSTN2, TFAP2B, ODAD1, IL20, GH1, IPO7, WDTC1, IER3, EPS15, GRIN2A, FOXA1, PRDM8, TMEM266, NDUFS8, SFN, UBB, LATS1, BRCA1, EDNRA, NKX3-2, CENPB, BRIX1, MR1, F8, CYBA, TENM3, CHMP2B, LDLRAP1, HHLA2, GSN, P2RY1, UVRAG, PGAP1, CCZ1B, PRMT2, LRP8, CDH23, GJC1, UQCRFS1, FOXC2, HRAS, CASP2, ROPN1B, SREBF2, EIF2AK2, FGF18, RPL14, VASP, DHX36, GABRP, SESTD1, PMS1, PSMD1, RAB25, DEFB130B, FZD9, HLA-DRA, SMARCA2, ZNF177, CYP11B1, RIMBP3C, RAB7A, HNRNPF, TTK, HSPD1, IL18, ARRB1, SLC35A1, ELANE, STK3, DDX18, DDX4, RXRA, FCHSD1, SNCA, MGAT4B, RANGAP1, RAB13, SLC17A2, FGA, DRP2, MYOT, FAM107A, TMOD4, NUDC, ITGBL1, BNIP3, NFKBIB, JAK3, NNT, USF1, DAZL, SASH3, EML4, ESR1, KCNE3, SRF, CHRNA7, E4F1, APOA4, WWTR1, TLR4, OSM, IL3, FKBP8, HASPIN, ROCK1, ESRRG, DLC1, JMY, CRACD, LIPH, BFSP1, WNK1, SPRED3, BSND, MRM2, POF1B, SLC30A10, MMP12, THOC1, THBS1, ENO4, LIPM, TREM2, TRAF6, DLX1, IRS2, KIFC2, FGF2, RAMACL, P4HB, E2F1, CUX2, RFC5, FLAD1, SLC28A2, HDAC3, CRYBG3, PIP4P2, CHD7, GCG, CDK16, PRKCD, DAB2, ENPP7, STK25, AVPR2, PLPP1, NDUFA6, PGAM2, THY1, SEMA6B, CNGA1, TXNIP, ERC2, CDC37, UTP15, CKMT1B, VPS52, FUT5, TSPO, CBR1, HLA-DPA1, HAAO, FBXW11, CDC16, SLC34A3, GABRG1, CEACAM1, HILPDA, UPP1, UTS2B, ZPR1, CHI3L1, MYH10, RPL26, SIRT4, WNT2B, HAUS8, CDK2AP2, FXYD5, NDE1, LYN, CNMD, SLC9A1, H4C3, NAGS, SCAMP5, DNMBP, F2R, ITGA8, CACNB2, CARD10, PBRM1, HSPB1, FCAMR, USP6NL, SETD2, SLIT3, TF, TIMM29, UXS1, GNB3, ERN1, CCL24, LRRC4B, P2RX7, CCNK, SEMA4B, LACRT, PPIL2, NGFR, NFKBIL1, SCN1B, KLRC1, GATA2, HGF, PTN, ALPK1, DNAJA2, MT-ND1, BAP1, OR1N1, DYRK3, PRG2, CHFR, PPARG, MEX3D, S100A6, FDFT1, CXCL10, MAGEC2, YAP1, ITGA2, POLR1E, BCL2L14, ATF3, PHKA1, CTNND1, DAPK1, SUDS3, DUSP6, FAU, NF1, GOLGA3, DACT1, EBI3, RBM22, CXXC4, SCX, SLC8A1, WDR45B, RAD51B, SUPV3L1, PUM2, DDIT4, KAT2B, RGS2, OR2B2, CXXC1, COPS5, TRAF4, PTPRN2, NKX3-1, BBC3, IL4R, ICOSLG, RBM15, CD1D, CYP7A1, PLPP3, GPR78, PSME3IP1, HDAC5, CPT2, CETN2, CLU, DEF8, NOC3L, RAB1A, MYH13, GNA11, CCNA1, SEMA3E, PRKCZ, STARD3, DNAJC13, NFIX, CSF2, TOP2B, CCDC170, NDUFB5, ERCC4, CHRD, BRCA2, TERF1, VPS13C, FST, CTSC, MAP3K14, CBLL1, KTI12, SLC26A9, GRIN1, PIK3C3, USP30, SNX3, ZFHX2, COL5A1, CCL3, TEK, CDH18, PLCG2, EEF2K, CDC20, GPR173, ZCCHC3, TPBG, SNAPIN, CDKN1C, GSC, ASNS, PDCD10, CELA2A, PLA2G5, GALNT7, ATP5PB, MYD88, CPLX2, BMP8B, THNSL2, EPG5, PLS3, CST1, FOXN1, RNF13, SHISA7, NAXD, CD74, C8A, ATP7A, KCNE1, CDKN2A, PDLIM5, MYH9, RINT1, RPS27L, SLC71A1, DGKQ, CHMP4B, KCNJ1, TGIF2, RASGEF1C, CCDC62, NOL8, ATP8B2, CKS2, MED9, IL1B, HYAL3, NFRKB, BBS10, CPLX1, OGFOD1, EDN3, MMP8, IFNA21, SIRT2, IQSEC2, MME, CCDC47, HYAL1, KLF9, SLC6A3, SNW1, SFMBT2, H3C11, LAMP1, AURKA, RAPGEF4, TMEM59L, PODXL, LILRA5, ATP5F1B, STXBP2, SV2A, MED1, PLPP2, BAIAP3, DCPS, B3GLCT, IRF7, CYP2U1, LRRC55, ZFPM1, SSTR3, CCDC22, S100A7, TOLLIP, CDKN1B, MCEE, CD9, XCL1, DIAPH1, XRCC5, NAPG, NPSR1, CDH5, RAB8A, NDUFAB1, HLA-DRB5, RRH, CHP1, RPS3, COPS6, TARS1, ITGB2, PIK3R1, UHRF1, EIF5B, WFS1, ATP2C1, DAB2IP, DNM3, DLGAP3, TWNK, GPNMB, CD1A, HLTF, TMOD1, SERPINA9, DTX3L, MC4R, PINK1, BCR, GRIK4, OTOP1, ATP1B3, FIS1, RAD50, ID3, NFKB2, IFT88, CNTN5, CRBN, RPTOR, EPHA7, KHDRBS2, EXT1, CCL21, LMAN1, MYO1F, NCAPG, PCDHGB4, OR1J1, MPO, HMGA1, PATL1, PRKCB, MYO6, CEP170, TAF1, TRIM24, TULP3, RAD1, NONO, SLC9A3, FN1, TBX2, DGKI, CEP290, CPEB2, PIK3CD, MT4, CBY1, CDKN3, RPA2, CFAP54, UCHL1, GPR12, GABRR3, SLC28A1, FGF1, SUMO2, SLC9A4, GAS6, XCR1, ZNF418, SLC5A7, TRADD, CR1, TFAM, CIPC, SMAD2, SLC39A8, MOSPD2, PPP2R5B, MAPK14, LAX1, MTIF2, NRP2, RHOA, SLX1A, IL4I1, TMPRSS12
